Paper: PMC13680142
Source: Rummagene, which extracts columns of genes from supplementary tables. Genes are given as human symbols even where the study used another organism, and not in the table's order.

Column: v1.xml-Table_2-Gene_ID
Genes (11): ST8SIA6, LY6L, SH2D4B, PRKCG, CBLN4, TMIE, CNGA1, PIPOX, HTR1A, GSX1, BPIFA1
